Source: Rummagene, which extracts columns of genes from supplementary tables. Genes are given as human symbols even where the study used another organism, and not in the table's order.

Genes (5): PC, MTR, ESCO2, DMPK, LMNA
Column: bbac612.nxml--Name_in_this_study
Caption: RNA-seq data sets of matched ribosomal RNA-depleted and circRNA-enriched libraries from 17 human tissues (**Table 1**)  The characteristics of the circular RNA data sets analysed in this studyJHSDM1IDCIPFMSPC

Paper: PMC9851295
